Gene lists read by software from the paper's tables and supplementary files (Rummagene). Names were converted to human gene symbols, whatever the organism studied; row order is not kept.

Genes (11): ACTN4, CD2AP, COL4A5, DAG1, KIRREL1, MYH9, NPHS1, NPHS2, PAX2, TRPC6, WT1
Column: IJN2011-792195.nxml--Gene
Caption: other two MTCPs (Sebastian syndrome and May-Hegglin anomaly) without renal, ocular, or hearing defects (**Table 1**)  Glomerular inherited diseasesPAX-2WT-1LMX-1BCOL4A5MYH9DAG1NPHS1NPHS2CD2APACTN4TRPC6KIRREL o NEPH1NLG1/NEPH3FAT

Paper: PMC3167185
